Paper: PMC7691578
Gene lists read by software from the paper's tables and supplementary files (Rummagene). Names were converted to human gene symbols, whatever the organism studied; row order is not kept.

Column: fgene-11-00982.nxml--BLCA
Caption: and their presence in 10 cancer types. The top 30 proteins are reported in **Table 9**  Association of top 30 proteins in 10 cancer types for the 17 selected miRNAs through their targetsTFMYCVEGFAAKT1RRM2CDK1CDKN1AUHRF1CHEK1H2AFXMCM10POLD1IL6RHOAPCNADTLCCNFBRCA1CDC42PTENYWHAZPAICSPIK3R1UBA52CTGFKIF4AMTORUBE2CKIF2CKIF18BCHAF1B
Genes (84): ACTA1 ACTC1 ADAM9 ADPGK BAZ1B CAPZA1 CCN2 CDK1 CDK4 CDK5R1 CLIC4 COL6A2 CPEB1 CXCL11 DEK DGKB DIXDC1 DMPK DYNLT2B EFHD2 ENO1 FEN1 FOXP2 FSTL3 GATA6 GLP2R GNAL IGF2BP1 KCNA7 KCNB1 LMNB1 LRRK2 MBNL1 MEN1 MGAT2 MRPL12 MRPL37 MYBL2 MYOCD NACC2 NCAPG NEGR1 NFIA NR4A3 NXPH3 OTUB1 PAICS PAM PCGF3 PER1 PHYHIP PPP3CB PRUNE2 PTBP1 PTBP2 RAP1A RCAN2 RCC2 RRM2 SAMD4A SEMA4C SFRP1 SFXN1 SGCD SH3D19 SLC20A1 SNAI2 SNX9 STXBP2 SUPT16H SYNJ2BP SYNPO2L SYT11 TGFB3 TGFBR2 TNS1 TPM1 TRIM11 TTC4 UBE2C UHRF1 YWHAZ ZEB1 ZEB2

Column: fgene-11-00982.nxml--COAD
Genes (80): ACSL4 ACVR1 AP1S1 ATP13A1 BBC3 BIRC5 BUB1 C8orf76 CASP3 CAV1 CBX2 CCNA2 CCNB1 CCNB2 CCNE2 CCNF CDC14B CDK1 CELF2 CENPM CFL2 CKS2 CREBL2 CRY2 DCTN4 DCTPP1 DMD DNAH9 DNAJC28 DST DUSP1 E2F1 FAM89A FGF2 FOXO1 GNAL H2AZ1 H2BC5 INTU ITM2B KLF4 LMNB2 MELK MTUS1 MYBL2 NGFR NHSL3 NR3C1 NRBP1 OCIAD2 PBX1 PER2 PHTF2 PIGR PIK3R2 PKMYT1 PLK1 PLSCR4 POC1A PPM1G PRDM1 PTBP1 RAB11FIP3 RABEP2 RBMS3 RCC2 REEP5 RHOQ RRM2 RUNX2 SATB2 SNX1 STXBP2 SUOX TIMM50 TLE3 TPI1 TRIM11 UBE2C ZFHX3

Column: fgene-11-00982.nxml--HNSC
Genes (84): ACER2 ACOT9 ACVR1 ARF3 ARPC1B ATG7 BCAR3 BMP7 CADPS2 CAMSAP1 CAST CCL4 CDC42 CDC42SE2 CEBPA CLIP2 DCAF4 ESPNL FHL2 FOXA1 GOLGA7 H2BC5 H3-5 HES5 HMGXB4 HOXA11 IGF2BP3 INHBA JAK2 KATNAL1 KCNN1 KCTD21 LIMD2 LYN MBNL3 MRAS MSI2 MTR MYADM MYL12A NCEH1 NF2 NKPD1 OAT OLR1 OPA3 PHAX PPP1R13B PURA RTP4 SAMD8 SBF1 SEC61B SESN3 SFT2D2 SFXN1 SIT1 SLC20A1 SLC2A3 SLC7A2 SMARCA5 SOCS3 SON SOX12 SURF4 TBX18 TIAL1 TIMP1 TLL1 TMEM154 TMEM59 TMEM87A TTC38 TTLL7 TUBB2A TUBD1 UBE2I UBE2Q1 UGT2B10 UGT8 WARS1 WDR3 YWHAZ ZYX

Column: fgene-11-00982.nxml--LUAD
Genes (84): ACTB ADCY2 ADORA3 ADPGK ANG ANGEL2 ANKRD50 B3GNT2 BAK1 BCL6 CARD8 CAV1 CCPG1 CDV3 CEBPD CMPK1 CREBL2 CYP20A1 CYP2U1 DLL4 DUSP3 EIF1 ENPP4 ERBB3 ETS1 EXOSC2 FHIP2A FHL2 FLCN GLB1L HGF HMGA1 HNRNPF IARS1 IRAK3 KIAA1143 LZTFL1 MAP2K2 MARCKSL1 MCTS1 MDM4 MMP14 MYC NCKIPSD NR2F6 NR3C1 NWD1 ODR4 ONECUT2 PDK3 PDLIM5 PDXK PES1 PHYHIP PIK3R1 PIK3R2 PRKACA RABL2A REEP3 REL RER1 RIMOC1 RTN3 SCYL3 SIX4 SLC20A1 SLC2A3 SLC8A1 SMYD4 SOX12 SPRED1 THBS1 THOC5 TRIB1 TRIP4 UBA2 VASH1 WDR11 WDR5B YES1 YOD1 ZBTB38 ZNF707 ZNF799

Column: fgene-11-00982.nxml--OV
Genes (82): AFTPH AMOT B3GNT2 BEST3 BRI3BP C1QTNF6 CALU CARHSP1 CCDC88A CCN2 CD59 CHRM1 CIAO1 COL12A1 CPEB3 CTSC EBNA1BP2 ENAH ESRRG EXT1 FANCI FBLIM1 FBXO45 FHL2 FSCN1 FZD2 GLO1 GRPEL2 HFE HMGA2 IGDCC4 ITGA3 KLHDC8B LDHA LHX4 MARVELD1 MMP14 MT2A MYO1B NCAPD3 NETO2 NFIA NKPD1 NR4A3 PANX1 PDCD4 PDK4 PIAS2 PIGR PRSS22 PRUNE2 PSMB2 RAB10 RAB22A RBMXL1 RCAN2 RDH11 RNF2 SCD SDC1 SDR42E1 SERPINE1 SERPINH1 SFXN1 SLC16A1 SLC38A7 SLC5A5 SLC7A5 SNAI2 STARD8 TFAP2A TGFB1 TGFBR3 TMEM100 TMEM40 TTYH3 TUBB3 UBE2Z USP8 YWHAZ ZBTB16 ZEB1

Column: fgene-11-00982.nxml--Unnamed_11
Genes (82): ANGPTL4 ANKRD46 ARMH4 ASPNAT AVPI1 BIRC5 C1QTNF6 C1orf226 CALM1 CARD8 CARS1 CCNB2 CD3D CDCA7L CDKN2A CEP43 CKMT1A CMTM4 COL6A2 CPEB3 DLX4 DMRT2 DNAJC28 DTNB EHD2 ERBB2 FANCI FLCN FOXC1 FSD2 HEY1 HPS4 HSD17B10 HTATIP2 IFNAR2 ITGA5 KAT2A KCNQ1 KLHL6 LDHA LHFPL2 LILRA2 LILRB2 MAF METAP2 MOCS2 MRPS25 NETO2 ORAI2 PAFAH2 PBX1 PLAG1 PLK1 PML PNP PRDM16 PRKD2 QPRT RDH11 RRM2 RUNX2 SCD SERPINE1 SH3GL1 SH3GL2 SLC37A4 SLC6A4 SLC9A2 SPTBN2 STOML1 STX4 SUOX TGFBI TGFBR3 TMEM120B TNFSF9 TTYH3 TUBA1B VEGFA VIM ZNF711 ZNF785

Column: fgene-11-00982.nxml--Unnamed_13
Genes (78): AGER AHCYL2 AHR AKAP7 ALDOA ALKBH4 ANGPT4 ANGPTL7 ASCL1 BIRC5 BYSL CAV1 CCN2 CCNB1 CELF2 COXFA4L3 CPEB3 CREBL2 CRIM1 DNAH9 DVL1 EIF4A3 EZH2 FAHD1 FEM1C FERMT2 FGF2 FYRD1 GRID1 HMGA1 IMP4 ITM2A ITM2B JAG1 KIF4A KLF4 LDHA MAD2L1 MARVELD3 MBD2 MEIS1 MRPL12 MRPS16 MTHFD2 NPEPPS NUP42 P4HB PABPC1 PAICS PHTF2 PRMT3 PTCD3 QDPR RAB10 REEP5 RFC5 RPS3 RRM2 RS1 SFXN1 SH3GL2 SLC6A4 SPC24 TAF1D TAFA1 TGFBR2 TGFBR3 TIMM8A TOMM5 TRIM2 TRPC3 TUBB3 UXT WNT3A YAP1 ZBTB43 ZEB1 ZFP28

Column: fgene-11-00982.nxml--Unnamed_15
Genes (80): AHCYL2 AKT2 ALDH3B1 ALPK3 ANGPT4 ANP32E ARHGAP31 AURKB BIRC5 BMAL2 CCNA2 CCNB1 CDC20 CDKN1A CHMP1B COX6B1 DCTPP1 DLC1 DSG2 DUSP18 ECT2 EFTUD2 EIF4G1 ENO1 ENPP4 FGD4 GATA6 GGA3 HNRNPF IGF2BP1 IQGAP3 JAG1 KDR KIF11 KPNA2 LAMB2 LATS2 LILRA2 LPCAT1 MELK MLEC MYBL2 NAA20 NEGR1 NOP16 NR4A3 NUP54 OTUB1 PAG1 PAICS PER1 PIK3C2A PIK3CA PRDM16 PRKCE PRMT1 PRORP PTOV1 REL RPS19 RRM2 RS1 S1PR2 SF3B4 SFXN1 SLC6A4 SLC7A5 STARD8 TGFBR2 TRPC3 TRPV2 TRUB2 TSC22D2 UBE2C USP46 USP47 YOD1 YWHAZ ZEB1 ZNF699

Column: fgene-11-00982.nxml--Unnamed_17
Genes (82): AFTPH ALDOA ARSK B3GNT2 BAMBI BTBD3 BTRC C8orf76 CACNG8 CAPZA1 CASP3 CBX3 CCND1 CHL1 CIAO1 CLDN1 CMPK1 COIL COL12A1 COPS8 DGKB DNAJC10 DPYSL3 E2F6 ENAH ERN1 ETS1 FEM1C FGF2 FOLR1 GABPB1 GATA6 GGA3 GPSM2 HMGA1 HMGA2 IFI44 IFTAP IGDCC3 IGSF3 IL1RAP INHBA ITGB3 KAZALD1 KLHL7 KRT7 MARS2 MAT2A MTDH MTHFD2 MYC MYEF2 NR2C2 PAG1 PARD6B PBX2 PLAGL2 PLCXD2 QRFPR RACGAP1 RIOK2 RNFT1 RRM2 SDC1 SEC23A SLC25A33 SLC2A3 SLC39A14 SPRYD3 SUN2 TMED5 TRA2B TWF1 VAMP4 VCAN VEGFA YTHDF2 YWHAH ZBTB10 ZCCHC3 ZNF107 ZNF460

Column: fgene-11-00982.nxml--Unnamed_19
Genes (83): AGPAT2 ASAP2 ASCL2 ATL3 BCL3 BCL9L CD63 CEBPB CHRNA5 CLDN1 CPEB1 CRELD2 CRK CYSLTR2 DAPK1 DCTN4 DDOST E2F1 FEM1A FGF2 FHIT FOXJ3 GATA6 GLB1L3 GPCPD1 GRPEL2 HOXB7 HOXB8 HYCC2 ICOSLG IDH1 IGSF3 IRGQ ITPRIPL2 KCND3 KCNQ1 KLHDC8B LLPH LRRC58 MACROD1 MSC MSTO1 MTHFS MYOZ3 MYPN NDUFA12 NF2 NFAM1 NLGN2 PARD6B PBX2 PGCKA1 PHYHIP PIGR PISD PKMYT1 PLA2G2C PLSCR4 PPIB PPP2R1B PRSS8 PSMD7 PTPRT RDH10 RNF144B RNF7 SEMA4C SFT2D2 SLC23A2 SLC28A1 SLC6A4 SLC7A2 SNX22 SOD2 SRC STMN1 TGFBR3 TNFRSF10B TNIP2 TSC22D2 UBE2I YPEL1 ZNF117

Column: fgene-11-00982.nxml--Unnamed_0
Genes (31): AKT1 BRCA1 CCN2 CCNF CDC42 CDK1 CDKN1A CHAF1B CHEK1 DTL H2AX IL6 KIF18B KIF2C KIF4A MCM10 MTOR MYC PAICS PCNA PIK3R1 POLD1 PTEN RHOA RRM2 TF UBA52 UBE2C UHRF1 VEGFA YWHAZ
